Paper: PMC11101660
Gene lists read by software from the paper's tables and supplementary files (Rummagene). Names were converted to human gene symbols, whatever the organism studied; row order is not kept.

Column: 41525_2024_Article_414.nxml-Table_1-Unnamed_0
Genes (5): ATM, BRCA1, BRCA2, CHEK2, PALB2
